Paper: PMC9393251
Gene lists read by software from the paper's tables and supplementary files (Rummagene). Names were converted to human gene symbols, whatever the organism studied; row order is not kept.

Column: table7.xlsx-Sheet2-Gene_Symbol
Caption: Click here for additional data file
Genes (95): ACO2, PRR13, NDUFA1, LAS1L, ATP5F1A, DLST, UTP4, TIMM44, ATP5PB, AIMP2, TRAP1, NFS1, MRPS22, NDUFAF4, GSS, IMMT, NDUFA6, KIF4A, SUCLG1, PPARGC1A, MTCH2, SCML1, SDHB, MRPL39, CYCS, CLUH, PTPN3, PDSS1, ATP5F1C, HCCS, ATP5MC3, COX10, NDUFA8, NNT, NDUFV1, SLC25A3, LARS2, MTIF2, MRPS5, ATP5F1B, AURKA, UQCRC1, MRPS9, COQ3, NDUFA9, FASTKD4, APOO, ZDHHC23, AFG3L2, HSPD1, SLC25A5, OXNAD1, DDX28, UQCRH, DKC1, DNAJC11, PHB1, CIAPIN1, CLYBL, COX6A1, ATP5PO, MGAT4B, SATB2, IDH3B, ATP5MC1, PTGES2, SLC25A11, UQCRC2, COX5A, DLD, EIF1AX, TACO1, CHCHD3, CDX2, COQ9, TIMM8A, OGDHL, COX7B, PLEKHJ1, POLA1, DLAT, MRPL35, AIFM1, PDF, TUFM, SGK2, COX4I1, SDHA, ESRRA, MRPL16, NDUFS1, SDHD, DNAJA3, VDAC1, CHCHD4

Column: table8.xlsx-相关性-Spearman-rowname_id
Caption: Click here for additional data file
Genes (7): AIFM1, ESRRA, SUCLG1, PDHA1, COQ9, UQCRC1, ATP5MC3

Column: table8.xlsx-p值-rowname_id
Caption: Click here for additional data file
Genes (6): ESRRA, AIFM1, PDHA1, COQ9, SUCLG1, UQCRC1
